Paper: PMC6449405 (part 2 of 2)
Source: Rummagene, which extracts columns of genes from supplementary tables. Genes are given as human symbols even where the study used another organism, and not in the table's order.

Column: 41467_2019_9483_MOESM4_ESM.xlsx-Figure_6E-Gene_1
Caption: Omnibus accession number GSE106690. Source data for gel images is provided in Supplementary Fig. **11**  Source Data
Genes (15): CACNA1C CAMK2D CAMK2G DTNA FHOD3 KALRN KCNIP2 LDB3 MTMR1 PDLIM5 SEMA6D SH3KBP1 SLC38A10 TPM1 TTN

Column: 41467_2019_9483_MOESM4_ESM.xlsx-Figure_6E-Gene_2
Caption: Omnibus accession number GSE106690. Source data for gel images is provided in Supplementary Fig. **11**  Source Data
Genes (15): CACNA1C CAMK2D CAMK2G DTNA FHOD3 FNBP1 KALRN KCNIP2 LDB3 PDLIM5 SEMA6D SH3KBP1 SLC38A10 TPM1 TTN

Column: 41467_2019_9483_MOESM4_ESM.xlsx-Figure_S1D-Unnamed_0; 41467_2019_9483_MOESM4_ESM.xlsx-Figure_S1D-Unnamed_5; 41467_2019_9483_MOESM4_ESM.xlsx-Figure_S1D-Unnamed_10; 41467_2019_9483_MOESM4_ESM.xlsx-Figure_S1D-Unnamed_15
Caption: Omnibus accession number GSE106690. Source data for gel images is provided in Supplementary Fig. **11**  Source Data
Genes (7): GATA4 KDR MYH6 NANOG POU5F1 TBXT TNNT2

Column: 41467_2019_9483_MOESM4_ESM.xlsx-Figure_S6F-test_id; 41467_2019_9483_MOESM4_ESM.xlsx-Figure_S6F-gene_id
Caption: Omnibus accession number GSE106690. Source data for gel images is provided in Supplementary Fig. **11**  Source Data
Genes (1650): A2M AAGAB AARS1 AASS ABCC4 ABCD3 ABCG2 ABHD12 ABI2 ABL1 ABL2 ABR ABRA ABRAXAS1 ACACB ACAP2 ACHE ACIN1 ACO1 ACOX3 ACSF2 ACSL3 ACTC1 ACTR3B ACY1 ADAM17 ADAMTS1 ADAMTS10 ADAMTS20 ADAMTS3 ADCY8 ADCYAP1R1 ADGRA3 ADGRG6 ADGRL1 ADGRL2 ADGRL3 ADGRV1 ADISSP ADK ADNP AEBP2 AFF1 AFG2A AGAP3 AGGF1 AGL AGO2 AHSA1 AIDA AK3 AKAP6 AKAP9 AKR1E2 AKT2 AKTIP ALCAM ALDH2 ALG10 ALG10B ALG2 ALKBH5 ALMS1 ALS2 AMBRA1 AMPD3 ANAPC1 ANAPC4 ANK3 ANKEF1 ANKRD1 ANKRD10 ANKRD12 ANKRD13A ANKRD17 ANKS1A ANO10 ANO5 ANXA1 ANXA6 AP1B1 AP3B1 APBB2 APELA ARAP3 ARB2A ARF1 ARFGEF1 ARHGAP12 ARHGAP18 ARHGAP21 ARHGAP32 ARHGAP42 ARHGAP45 ARHGAP8 ARHGEF12 ARHGEF26 ARHGEF3 ARID1B ARID3B ARID4A ARK2N ARL14EP ARL15 ARL4C ARL5B ARL6IP6 ARPC2 ARRDC3 ASAH1 ASAP2 ASB7 ASB8 ASCC3 ASPG ASS1 ASXL2 ATAD2B ATF5 ATF6 ATF7IP ATF7IP2 ATG4C ATG5 ATL2 ATMIN ATP11B ATP1A3 ATP5F1B ATP5MC2 ATP5MC3 ATP5PF ATP5PO ATP8A1 ATP8A2 ATP8B2 ATXN3 ATXN7L1 ATXN7L3B AUTS2 AVL9 BAG3 BAIAP3 BASP1 BBS2 BBS7 BBS9 BCAS3 BCAT1 BCL6 BCR BEND3 BEND5 BICD1 BICRAL BIRC2 BLMH BMP2 BMPER BMPR2 BNIP2 BRD1 BRINP1 BRINP2 BRMS1L BTAF1 BTD BTG3 BUD13 C11orf58 C11orf96 C17orf58 C19orf12 C1orf174 C8orf82 C9orf72 CABIN1 CACFD1 CACNA2D1 CACTIN CADM2 CAMKMT CAND1 CAPN13 CAPZA1 CASD1 CAST CBLB CBLC CBR4 CCDC112 CCDC117 CCDC138 CCDC174 CCDC18 CCDC25 CCDC50 CCDC51 CCDC80 CCDC86 CCDC88A CCDC88C CCDC90B CCDC93 CCNG2 CCNH CCNL1 CCPG1 CCSER2 CCT8 CD34 CD82 CD83 CDADC1 CDAN1 CDC123 CDC23 CDC42BPB CDC42BPG CDC42EP2 CDC42EP4 CDC42SE2 CDCA2 CDCA7 CDCA7L CDH11 CDH13 CDH2 CDH8 CDIN1 CDK1 CDK13 CDK2AP1 CDK5RAP1 CDK5RAP2 CDK6 CDKAL1 CDS1 CELF1 CEMIP2 CENPC CENPE CENPF CENPU CEP135 CEP162 CEP164 CEP192 CEP290 CEP57L1 CERS5 CFAP20 CFAP20DC CFAP221 CFAP300 CGGBP1 CGNL1 CHCHD7 CHD2 CHD6 CHD9 CHEK1 CHID1 CHML CHMP4C CHORDC1 CHRM3 CHST2 CHST3 CHSY1 CIB1 CIB2 CINP CISD1 CIT CITED2 CIZ1 CLCN3 CLDN10 CLDN7 CLEC16A CLIC4 CLINT1 CLOCK CLSTN2 CLYBL CMAS CMTM4 CMTR1 CNIH3 CNOT7 CNTFR CNTLN CNTN5 CNTNAP2 COA5 COA8 COBL COG3 COL11A1 COL14A1 COL16A1 COL22A1 COL26A1 COL4A1 COL6A1 COL9A1 COLGALT2 COMMD1 COMMD10 COP1 COPS8 COPS9 COQ8A CORO6 COTL1 COX11 COX15 COX20 COX4I1 COX7A2L COXFA4 CPNE3 CPOX CPS1 CRBN CREBRF CRISPLD1 CROCC CRY1 CRYZ CSMD1 CSNK1A1 CSNK1D CSNK1G2 CSNK1G3 CSTF2T CTBP2 CTDP1 CTNNB1 CTNND1 CTNND2 CTTN CUEDC1 CUL2 CUL5 CWC22 CWC27 CXCL12 CYB5D2 CYBRD1 CYFIP2 CYP2J2 CYTL1 DAAM1 DAB1 DAD1 DAP DAPK1 DCAF1 DCAF5 DCAF7 DCBLD2 DCDC1 DCLK1 DCN DCP2 DCTD DCTN5 DCTN6 DCUN1D4 DDOST DDX10 DDX18 DDX23 DDX25 DDX47 DDX5 DDX54 DENND2A DEPDC1 DEPDC1B DERA DET1 DGKB DGKD DGKI DHX32 DIMT1 DIPK1A DIPK2A DIS3 DKK1 DKK3 DLG2 DLK1 DLL3 DLST DMAC1 DMRTA1 DMXL2 DNA2 DNAAF2 DNAH14 DNAJB12 DNAJC1 DNAJC9 DNASE1 DNMT3B DOCK1 DONSON DPAGT1 DPP8 DPY19L3 DPYSL2 DRG1 DROSHA DSEL DST DTD2 DUSP14 DUSP2 DUSP26 DUSP4 DUT DYNC1H1 DYNC1I1 DYNC1LI1 DYNC2H1 DYSF DZIP1L DZIP3 E2F7 EBF4 EBNA1BP2 ECPAS ECT2 EDEM3 EDIL3 EEF1A2 EEF1E1 EEF2K EEF2KMT EFHD1 EFNA5 EGF EGLN3 EHBP1 EID1 EIF2D EIF3J EIF4A2 EIF4EBP2 EIF4H ELAC2 ELAPOR1 ELAPOR2 ELAVL2 ELMO1 ELMOD2 ELP6 EMB EMC7 ENDOV ENTR1 ENTREP1 EOMES EPAS1 EPB41L1 EPB41L2 EPB41L3 EPC1 EPC2 EPDR1 EPHA2 EPHA4 EPHA6 EPHA7 EPHB2 EPPK1 EPRS1 EPS15L1 ERBB4 ERC1 ERCC4 ERMARD ERMP1 ERP44 ESRRG ETAA1 ETNK1 ETS1 ETV1 EXD3 FAAH FAAP20 FADS2 FAM110A FAM133B FAM167A FAM174A FAM181B FANCC FANCL FAR2 FAT1 FAT3 FAXC FBH1 FBXL17 FBXL20 FBXL3 FBXL4 FBXO10 FBXO11 FBXO21 FBXO28 FBXO33 FBXO38 FBXO45 FBXO7 FBXO8 FCHO2 FDX1 FEM1B FERMT1 FGA FGD4 FGF12 FGF18 FGFR1 FGFR3 FHIT FKBP1A FLRT2 FN1 FNDC3A FOXO3 FOXP1 FSTL1 FYB2 FYN FZD1 FZD4 FZD8 GADD45A GALC GALK2 GALNT11 GALNT13 GALNT17 GALNT7 GAP43 GAPVD1 GASK1B GATB GBA1 GBE1 GCA GCDH GCFC2 GCLM GCNT2 GDF11 GDF3 GDPD1 GDPD5 GGACT GGT7 GID8 GJA1 GLB1 GLI2 GLMN GLRX3 GLRX5 GMCL1 GMFB GMPR GNA12 GNAI1 GNAI3 GNAL GNAS GNB5 GNPDA2 GOLIM4 GON7 GORASP2 GOT1 GOT2 GPALPP1 GPAM GPATCH8 GPBP1 GPC6 GPD2 GPR155 GPR176 GPRC5B GPSM3 GRB14 GRHL2 GRIA1 GRID2 GRIK2 GRIP1 GSR GTF2B GTF3A GTF3C1 GTPBP10 GUSB GXYLT1 GYPC H2AC6 H2AJ HAAO HACD1 HACE1 HADH HADHB HAPLN1 HAPSTR1 HAS2 HBP1 HBS1L HCN4 HDAC9 HDDC2 HDGFL3 HEATR3 HECTD2 HELLS HEY1 HGSNAT HHAT HHEX HLA-DOA HLA-E HMCN1 HMGA1 HMGCR HNRNPA3 HNRNPDL HS3ST3B1 HSD17B4 HSD17B7 HSPA4 HSPH1 HTR1B HYAL2 IBTK ICAM3 ICE1 ID1 IFFO2 IFT54 IGFBP2 IGFBP3 IGSF3 IL1RAP IL6ST ILDR2 IMPDH1 INO80D INTS12 INTS13 INTS2 INTU IP6K1 IPO11 IPO5 IQGAP2 IRAK1BP1 IRX1 IRX3 IRX5 ISOC1 ITGA2 ITGAE ITIH2 ITPA ITPR1 ITPRID2 IVD IVNS1ABP JAK1 JAKMIP1 JAKMIP2 JARID2 JCAD JMJD1C JPH1 JPH3 KANSL3 KAZN KBTBD8 KCMF1 KCNAB2 KCNH7 KCNIP2 KCNIP4 KCNN2 KCNV1 KCTD12 KCTD15 KCTD20 KCTD3 KDM4A KDM4C KDM7A KDR KEL KHDRBS2 KHDRBS3 KIAA0040 KIAA0930 KIAA1217 KIAA1549 KIAA1958 KIDINS220 KIF14 KIF1A KIF21A KIF26B KIF27 KIF7 KIFC1 KLF13 KLHDC10 KLHDC4 KLHL14 KLHL3 KLHL42 KLKB1 KLRG2 KPNA3 KPNA4 KRR1 KTI12 L1TD1 L3MBTL1 LACC1 LAMA2 LAMA5 LARGE1 LARS1 LBR LCK LCORL LGALS1 LHPP LIAS LIMS2 LIN52 LIN9 LINGO1 LMBR1 LMBRD1 LMO2 LMO7 LMTK2 LNP1 LONP2 LONRF1 LOXL4 LPCAT3 LRIG3 LRP12 LRP1B LRPAP1 LRPPRC LRRFIP1 LRRN3 LSM3 LSM6 LYPD6B LZTFL1 MAD2L1 MAF MALT1 MAML1 MAN1A2 MAN2A1 MAN2C1 MANSC1 MAP2K6 MAP3K21 MAP3K7 MAP3K8 MAP7 MAP9 MAPK1IP1L MAPK4 MAPRE2 MAPRE3 MARCHF11 MARCHF6 MARF1 MARK2 MARVELD2 MARVELD3 MAST4 MAT2B MATCAP2 MAX MBOAT1 MCCC2 MCEE MCFD2 MCM6 MCM9 MCPH1 MCUR1 MDFIC MDH1 MDM4 ME2 MED18 MED30 MEF2C MEF2D MEIS2 MELTF MEMO1 METTL21A METTL22 MEX3C MFAP3 MFGE8 MFHAS1 MFSD2A MGMT MGST2 MICU2 MIER3 MINDY3 MIPOL1 MIS18BP1 MLIP MLLT10 MMADHC MMP16 MMP2 MMS22L MOBP MORC3 MORF4L1 MORN2 MPDZ MPHOSPH6 MPP2 MRM1 MRPL1 MRPL12 MRPL13 MRPL15 MRPL3 MRPL35 MRPL48 MRPS21 MRPS30 MRS2 MRTFA MSH2 MSRB3 MTDH MTFR1 MTHFD1L MTMR10 MTMR12 MTMR2 MTR MTRR MTURN MXI1 MYADM MYC MYH9 MYL12B MYL2 MYO18A MYO18B MYO3B MYO6 MYSM1 N4BP1 N4BP2L1 NAA20 NAA30 NANS NAP1L1 NARS2 NASP NAT10 NAV2 NBEAL2 NBPF1 NCBP1 NCOA4 NDFIP1 NDUFA5 NDUFA8 NDUFAF5 NDUFAF7 NDUFB9 NDUFC2 NDUFS7 NEBL NEDD1 NEDD4 NEIL3 NEK2 NEK6 NEURL1B NFATC1 NFIC NFRKB NFU1 NHLRC3 NIBAN2 NID1 NID2 NIPBL NIPSNAP3B NLGN1 NMRAL1 NOAZFP NOCT NOLC1 NOP14 NPC1 NPY NR1D2 NR2C1 NR5A2 NRBF2 NRDE2 NRIP1 NRN1 NRP1 NRXN1 NSA2 NSG1 NSMAF NSMCE2 NSMCE3 NT5DC3 NTS NUDT7 NUMBL NUP160 NUP214 NUP35 NXPE3 OGDH OGFRL1 OLFM1 OLFM2 ONECUT1 ORC4 ORC5 OSBPL1A OSBPL3 OSBPL8 OSTF1 OTUD4 PACRGL PALLD PALM2AKAP2 PAMR1 PAPOLA PAPOLG PAPSS2 PARD3 PARP11 PARP4 PARVA PARVB PATL1 PBRM1 PBX1 PCDH10 PCDH17 PCDH7 PCED1B PCK2 PCNX1 PCSK9 PDCD6IP PDE2A PDE4D PDE8A PDGFRA PDHX PDIA6 PDLIM1 PDLIM7 PDZD8 PDZRN3 PECR PERP PEX14 PFDN1 PFN2 PGAP2 PGBD5 PGM1 PGM3 PGRMC2 PHACTR1 PHC3 PHF3 PHLDB1 PHLDB3 PHTF2 PHYKPL PIGK PIK3C3 PIK3R1 PIK3R4 PIK3R5 PIP4K2B PIP5K1A PITRM1 PITX2 PKIA PKIB PKN2 PLAAT1 PLAU PLD1 PLEKHA2 PLEKHB2 PLEKHM2 PLIN2 PLK4 PLOD2 PLPP3 PLXDC2 PLXNA1 PLXNA2 PMAIP1 PML PMP22 PNMA1 PNPT1 POC5 PODXL PODXL2 POLH POLQ POLR1F POLR2B POLR2M POLR3A POMC POP1 POSTN POT1 PPARD PPARGC1A PPIB PPID PPIL3 PPM1A PPP1R12C PPP1R17 PPP1R3A PPP2R3A PPP3R1 PPP4R2 PPP6R3 PRDM2 PRDX5 PRELID2 PREP PREX1 PREX2 PRICKLE1 PRKCE PRKCH PRKCQ PRKD1 PRKG1 PRMT6 PRORP PROS1 PRPF18 PRPF38A PRPF4 PRR12 PRRC1 PSAT1 PSD3 PSEN1 PSMA1 PSMD9 PSME3IP1 PSTK PTCD2 PTCHD4 PTGES3L-AARSD1 PTGIS PTMA PTP4A3 PTPA PTPDC1 PTPRD PTPRG PTPRU PTRH2 PTS PUM3 PWWP2A PXDN PXK PYGL QRICH1 QTMAN RAB11A RAB11FIP4 RAB12 RAB1A RAB20 RAB2A RAB38 RAB3IP RAB5IF RAB8B RABGAP1 RABGAP1L RAD51B RAI1 RAI14 RALA RALGAPA2 RALGAPB RALYL RAN RAP1GAP RAP2B RAPGEF2 RAPGEF6 RAPGEFL1 RARB RARRES2 RASA2 RASEF RASL11B RASSF10 RBFOX3 RBM19 RBSN RCC2 RCSD1 RDH14 RECQL RELT REV1 REXO5 RFC3 RFTN1 RGMB RGS3 RHBDD2 RHOB RHOD RHPN1 RICTOR RIF1 RIMS2 RIOK2 RIOX2 RIPK2 RMP64 RNF103 RNF144A RNF146 RNF20 RNF217 RNF34 RNF6 RNGTT ROBO1 ROBO2 ROBO3 ROCK1 RORA RPL17-C18orf32 RPL21 RPL35 RPN1 RPN2 RPS15A RPS19BP1 RPS6KA1 RPS6KA2 RPS6KC1 RRP15 RSF1 RSU1 RTF2 RTTN RUNX1T1 RUVBL1 RWDD3 RWDD4 RXYLT1 RYR1 SACK1B SALL3 SAMD3 SASH1 SATB1 SAV1 SBK1 SC5D SCAF11 SCAF4 SCAMP5 SCCPDH SCFD1 SCN7A SCYL3 SDC3 SDCCAG8 SDF2 SDHAF2 SDHAF3 SDK1 SEC23A SEC31A SEC63 SELENOF SELENOK SEMA3A SEMA3E SEMA4D SEMA6D SENP2 SEPTIN10 SEPTIN7 SEPTIN9 SERAC1 SERPINB6 SETD3 SETD5 SETX SF3A3 SFRP2 SFXN2 SFXN4 SGK1 SH2B3 SH3BP4 SHANK2 SHISA9 SHPRH SIKE1 SIPA1 SIPA1L2 SIPA1L3 SIRT4 SLAIN1 SLC11A2 SLC12A2 SLC12A5 SLC13A3 SLC16A9 SLC19A1 SLC19A2 SLC1A1 SLC20A1 SLC25A1 SLC25A26 SLC25A36 SLC25A37 SLC25A42 SLC25A46 SLC29A2 SLC30A5 SLC30A7 SLC35F1 SLC39A10 SLC39A6 SLC39A8 SLC40A1 SLC46A3 SLC4A3 SLC4A4 SLC4A8 SLC60A2 SLC6A15 SLC8A1 SLIT2 SLTM SMAD2 SMARCA2 SMARCA4 SMARCD2 SMC2 SMC6 SMCHD1 SMIM12 SMIM20 SMTNL2 SMYD2 SMYD3 SNAI3 SNAP91 SNF8 SNIP1 SNRPE SNTB1 SNX19 SNX25 SNX7 SOCS2 SOCS3 SOCS5 SORCS1 SORL1 SOS2 SOX2 SOX5 SOX6 SP4 SP8 SPAG16 SPATA13 SPATA6 SPCS3 SPECC1L SPIDR SPINK4 SPOCK3 SPR SPRED2 SPRTN SPRY2 SREBF2 SREK1 SRGAP2 SRP72 SS18 SSBP4 SSPN SSR2 SSR3 ST3GAL1 ST7 ST8SIA2 STAC3 STARD4 STAU1 STAU2 STIL STING1 STK10 STK24 STK32A STK39 STK4 STN1 STOM STX12 STX6 STX7 STXBP3 STXBP6 STYX SUB1 SUCLG1 SUDS3 SUGCT SULF1 SULF2 SUN2 SUPT20H SUSD1 SWAP70 SYCE1L SYDE2 SYNCRIP SYPL1 SYT1 SYT10 SYT13 TACC2 TAF5L TAFA2 TAFA5 TAMM41 TANC2 TANGO6 TANK TARBP1 TARS1 TASOR TBC1D1 TBC1D22A TBC1D32 TBC1D4 TBC1D5 TBCK TBK1 TBX3 TCAIM TCF12 TCF4 TCF7 TCP11L2 TDRD3 TECRL TEDC1 TEF TEK TENM3 TENM4 TENT5A TEP1 TERF2 TERF2IP TERT TES TET2 TF TFB1M TFDP1 TFDP2 TFG TFPI TFRC THAP3 THAP5 THY1 THYN1 TIGD2 TIMCC TIMM21 TIMM44 TKT TLE1 TLE4 TLK2 TM4SF4 TM9SF4 TMBIM6 TMCO1 TMED3 TMEM100 TMEM117 TMEM141 TMEM143 TMEM163 TMEM18 TMEM192 TMEM242 TMEM38B TMEM50A TMEM64 TMEM9 TMF1 TMTC2 TMX1 TMX4 TNC TNFRSF10C TNFRSF8 TNS3 TOMM6 TOP1 TOP2B TOR1A TOR1AIP2 TP53 TP53BP2 TPCN2 TPGS2 TPST2 TRAF5 TRAPPC13 TRIB2 TRIM2 TRIM3 TRIM32 TRIM33 TRIM45 TRIM63 TRIP12 TRMT11 TRNP1 TRPS1 TSC22D1 TSKU TSN TSPAN11 TSPAN12 TSPAN17 TSPAN2 TSPAN9 TTC23 TTC3 TTC39A TTC7B TTC8 TTK TTLL3 TTLL5 TTR TUB TUBB6 TUBG2 TUBGCP3 TUBGCP4 TUSC1 TUSC3 TUT7 TXN TXNRD1 TYW5 UACA UBA5 UBASH3B UBE2J1 UBE2Q2 UBE2V2 UBE3A UBE3B UBLCP1 UCHL1 UCK1 UGGT1 UGGT2 UGT3A2 UGT8 ULK2 UMPS UNC5D UNC93B1 UPP1 USP1 USP13 USP15 USP25 USP28 USP3 USP44 USP6NL UXS1 VAC14 VAMP3 VAPA VDAC3 VIRMA VOPP1 VPS13C VPS33A VPS35L VPS36 VPS41 VPS54 VPS8 VRK2 VTI1A VWF WAPL WDFY1 WDR1 WDR3 WDR35 WDR41 WDR7 WDR70 WDR72 WDR76 WIPI2 WNT2 WNT5A WSB2 WTIP WWC1 WWOX WWP2 XPNPEP1 XRN1 XRRA1 YARS2 YPEL5 YTHDC1 YTHDC2 YTHDF3 ZAP70 ZBTB10 ZBTB20 ZBTB24 ZBTB41 ZBTB42 ZBTB43 ZBTB44 ZC3H10 ZC3H12C ZC3H14 ZCCHC24 ZDHHC16 ZDHHC23 ZFP64 ZFP91 ZFYVE27 ZHX1 ZKSCAN2 ZKSCAN5 ZMAT3 ZMYM5 ZNF12 ZNF124 ZNF146 ZNF236 ZNF24 ZNF267 ZNF273 ZNF283 ZNF326 ZNF331 ZNF350 ZNF354A ZNF398 ZNF429 ZNF43 ZNF431 ZNF436 ZNF460 ZNF480 ZNF512 ZNF519 ZNF521 ZNF527 ZNF557 ZNF568 ZNF621 ZNF678 ZNF682 ZNF691 ZNF91 ZNHIT6 ZWINT ZYG11B ZZZ3

Column: 41467_2019_9483_MOESM4_ESM.xlsx-Figure_S6F-gene
Caption: Omnibus accession number GSE106690. Source data for gel images is provided in Supplementary Fig. **11**  Source Data
Genes (1642): A2M AAGAB AARS1 AASS ABCC4 ABCD3 ABCG2 ABHD12 ABI2 ABL1 ABL2 ABR ABRA ABRAXAS1 ACACB ACAP2 ACHE ACIN1 ACO1 ACOX3 ACSF2 ACSL3 ACTC1 ACTR3B ACY1 ADAM17 ADAMTS1 ADAMTS10 ADAMTS20 ADAMTS3 ADCY8 ADCYAP1R1 ADGRA3 ADGRG6 ADGRL1 ADGRL2 ADGRL3 ADGRV1 ADISSP ADK ADNP AEBP2 AFF1 AFG2A AGAP3 AGGF1 AGL AGO2 AHSA1 AIDA AK3 AKAP6 AKAP9 AKR1E2 AKT2 AKTIP ALCAM ALDH2 ALG10 ALG10B ALG2 ALKBH5 ALMS1 ALS2 AMBRA1 AMPD3 ANAPC1 ANAPC4 ANK3 ANKEF1 ANKRD1 ANKRD10 ANKRD12 ANKRD13A ANKRD17 ANKS1A ANO10 ANO5 ANXA1 ANXA6 AP1B1 AP3B1 APBB2 APELA ARAP3 ARB2A ARF1 ARFGEF1 ARHGAP12 ARHGAP18 ARHGAP21 ARHGAP32 ARHGAP42 ARHGAP45 ARHGAP8 ARHGEF12 ARHGEF26 ARHGEF3 ARID1B ARID3B ARID4A ARK2N ARL14EP ARL15 ARL4C ARL5B ARL6IP6 ARPC2 ARRDC3 ASAH1 ASAP2 ASB7 ASB8 ASCC3 ASPG ASS1 ASXL2 ATAD2B ATF5 ATF6 ATF7IP ATF7IP2 ATG4C ATG5 ATL2 ATMIN ATP11B ATP1A3 ATP5F1B ATP5MC2 ATP5MC3 ATP5PF ATP5PO ATP8A1 ATP8A2 ATP8B2 ATXN3 ATXN7L1 ATXN7L3B AUTS2 AVL9 BAG3 BAIAP3 BASP1 BBS2 BBS7 BBS9 BCAS3 BCAT1 BCL6 BCR BEND3 BEND5 BICD1 BICRAL BIRC2 BLMH BMP2 BMPER BMPR2 BNIP2 BRD1 BRINP1 BRINP2 BRMS1L BTAF1 BTD BTG3 BUD13 C11orf58 C11orf96 C17orf58 C19orf12 C1orf174 C8orf82 C9orf72 CABIN1 CACFD1 CACNA2D1 CACTIN CADM2 CAMKMT CAND1 CAPN13 CAPZA1 CASD1 CAST CBLB CBLC CBR4 CCDC112 CCDC117 CCDC138 CCDC174 CCDC18 CCDC25 CCDC50 CCDC51 CCDC80 CCDC86 CCDC88A CCDC88C CCDC90B CCDC93 CCNG2 CCNH CCNL1 CCPG1 CCSER2 CCT8 CD34 CD82 CD83 CDADC1 CDAN1 CDC123 CDC23 CDC42BPB CDC42BPG CDC42EP2 CDC42EP4 CDC42SE2 CDCA2 CDCA7 CDCA7L CDH11 CDH13 CDH2 CDH8 CDIN1 CDK1 CDK13 CDK2AP1 CDK5RAP1 CDK5RAP2 CDK6 CDKAL1 CDS1 CELF1 CEMIP2 CENPC CENPE CENPF CENPU CEP135 CEP162 CEP164 CEP192 CEP290 CEP57L1 CERS5 CFAP20 CFAP20DC CFAP221 CFAP300 CGGBP1 CGNL1 CHCHD7 CHD2 CHD6 CHD9 CHEK1 CHID1 CHML CHMP4C CHORDC1 CHRM3 CHST2 CHST3 CHSY1 CIB1 CIB2 CINP CISD1 CIT CITED2 CIZ1 CLCN3 CLDN10 CLDN7 CLEC16A CLIC4 CLINT1 CLOCK CLSTN2 CLYBL CMAS CMTM4 CMTR1 CNIH3 CNOT7 CNTFR CNTLN CNTN5 CNTNAP2 COA5 COA8 COBL COG3 COL11A1 COL14A1 COL16A1 COL22A1 COL26A1 COL4A1 COL6A1 COL9A1 COLGALT2 COMMD1 COMMD10 COP1 COPS8 COPS9 COQ8A CORO6 COTL1 COX11 COX15 COX20 COX4I1 COX7A2L COXFA4 CPNE3 CPOX CPS1 CRBN CREBRF CRISPLD1 CROCC CRY1 CRYZ CSMD1 CSNK1A1 CSNK1D CSNK1G2 CSNK1G3 CSTF2T CTBP2 CTDP1 CTNNB1 CTNND1 CTNND2 CTTN CUEDC1 CUL2 CUL5 CWC22 CWC27 CXCL12 CYB5D2 CYBRD1 CYFIP2 CYP2J2 CYTL1 DAAM1 DAB1 DAD1 DAP DAPK1 DCAF1 DCAF5 DCAF7 DCBLD2 DCDC1 DCLK1 DCN DCP2 DCTD DCTN5 DCTN6 DCUN1D4 DDOST DDX10 DDX18 DDX23 DDX25 DDX47 DDX5 DDX54 DENND2A DEPDC1 DEPDC1B DERA DET1 DGKB DGKD DGKI DHX32 DIMT1 DIPK1A DIPK2A DIS3 DKK1 DKK3 DLG2 DLK1 DLL3 DLST DMAC1 DMRTA1 DMXL2 DNA2 DNAAF2 DNAH14 DNAJB12 DNAJC1 DNAJC9 DNASE1 DNMT3B DOCK1 DONSON DPAGT1 DPP8 DPY19L3 DPYSL2 DRG1 DROSHA DSEL DST DTD2 DUSP14 DUSP2 DUSP26 DUSP4 DUT DYNC1H1 DYNC1I1 DYNC1LI1 DYNC2H1 DYSF DZIP1L DZIP3 E2F7 EBF4 EBNA1BP2 ECPAS ECT2 EDEM3 EDIL3 EEF1A2 EEF1E1 EEF2K EEF2KMT EFHD1 EFNA5 EGF EGLN3 EHBP1 EID1 EIF2D EIF3J EIF4A2 EIF4EBP2 EIF4H ELAC2 ELAPOR1 ELAPOR2 ELAVL2 ELMO1 ELMOD2 ELP6 EMB EMC7 ENDOV ENTR1 ENTREP1 EOMES EPAS1 EPB41L1 EPB41L2 EPB41L3 EPC1 EPC2 EPDR1 EPHA2 EPHA4 EPHA6 EPHA7 EPHB2 EPPK1 EPRS1 EPS15L1 ERBB4 ERC1 ERCC4 ERMARD ERMP1 ERP44 ESRRG ETAA1 ETNK1 ETS1 ETV1 EXD3 FAAH FAAP20 FADS2 FAM110A FAM133B FAM167A FAM174A FAM181B FANCC FANCL FAR2 FAT1 FAT3 FAXC FBH1 FBXL17 FBXL20 FBXL3 FBXL4 FBXO10 FBXO11 FBXO21 FBXO28 FBXO33 FBXO38 FBXO45 FBXO7 FBXO8 FCHO2 FDX1 FEM1B FERMT1 FGA FGD4 FGF12 FGF18 FGFR1 FGFR3 FHIT FKBP1A FLRT2 FN1 FNDC3A FOXO3 FOXP1 FSTL1 FYB2 FYN FZD1 FZD4 FZD8 GADD45A GALC GALK2 GALNT11 GALNT13 GALNT17 GALNT7 GAP43 GAPVD1 GASK1B GATB GBA1 GBE1 GCA GCDH GCFC2 GCLM GCNT2 GDF11 GDF3 GDPD1 GDPD5 GGACT GGT7 GID8 GJA1 GLB1 GLI2 GLMN GLRX3 GLRX5 GMCL1 GMFB GMPR GNA12 GNAI1 GNAI3 GNAL GNAS GNB5 GNPDA2 GOLIM4 GON7 GORASP2 GOT1 GOT2 GPALPP1 GPAM GPATCH8 GPBP1 GPC6 GPD2 GPR155 GPR176 GPRC5B GPSM3 GRB14 GRHL2 GRIA1 GRID2 GRIK2 GRIP1 GSR GTF2B GTF3A GTF3C1 GTPBP10 GUSB GXYLT1 GYPC H2AC6 H2AJ HAAO HACD1 HACE1 HADH HADHB HAPLN1 HAPSTR1 HAS2 HBP1 HBS1L HCN4 HDAC9 HDDC2 HEATR3 HECTD2 HELLS HEY1 HGSNAT HHAT HHEX HLA-DOA HLA-E HMCN1 HMGA1 HMGCR HNRNPA3 HNRNPDL HS3ST3B1 HSD17B4 HSD17B7 HSPA4 HSPH1 HTR1B HYAL2 IBTK ICAM3 ICE1 ID1 IFFO2 IFT54 IGFBP2 IGFBP3 IGSF3 IL1RAP IL6ST ILDR2 IMPDH1 INO80D INTS12 INTS13 INTS2 INTU IP6K1 IPO11 IPO5 IQGAP2 IRAK1BP1 IRX1 IRX3 IRX5 ISOC1 ITGA2 ITGAE ITIH2 ITPA ITPR1 ITPRID2 IVD IVNS1ABP JAK1 JAKMIP1 JAKMIP2 JARID2 JCAD JMJD1C JPH1 JPH3 KANSL3 KAZN KBTBD8 KCMF1 KCNAB2 KCNH7 KCNIP2 KCNIP4 KCNN2 KCNV1 KCTD12 KCTD15 KCTD20 KCTD3 KDM4A KDM4C KDM7A KDR KEL KHDRBS2 KHDRBS3 KIAA0040 KIAA0930 KIAA1217 KIAA1549 KIAA1958 KIDINS220 KIF14 KIF1A KIF21A KIF26B KIF27 KIF7 KIFC1 KLF13 KLHDC10 KLHDC4 KLHL14 KLHL3 KLHL42 KLKB1 KLRG2 KPNA3 KPNA4 KRR1 KTI12 L1TD1 L3MBTL1 LACC1 LAMA2 LAMA5 LARGE1 LARS1 LBR LCK LCORL LGALS1 LHPP LIAS LIMS2 LIN52 LIN9 LINGO1 LMBR1 LMBRD1 LMO2 LMO7 LMTK2 LNP1 LONP2 LONRF1 LOXL4 LPCAT3 LRIG3 LRP12 LRP1B LRPAP1 LRPPRC LRRFIP1 LRRN3 LSM3 LSM6 LYPD6B LZTFL1 MAD2L1 MAF MALT1 MAML1 MAN1A2 MAN2A1 MAN2C1 MANSC1 MAP2K6 MAP3K7 MAP3K8 MAP7 MAP9 MAPK1IP1L MAPK4 MAPRE2 MAPRE3 MARF1 MARK2 MARVELD2 MARVELD3 MAST4 MAT2B MATCAP2 MAX MBOAT1 MCCC2 MCEE MCFD2 MCM6 MCM9 MCPH1 MCUR1 MDFIC MDH1 MDM4 ME2 MED18 MED30 MEF2C MEF2D MEIS2 MELTF MEMO1 METTL21A METTL22 MEX3C MFAP3 MFGE8 MFHAS1 MFSD2A MGMT MGST2 MICU2 MIER3 MINDY3 MIPOL1 MIS18BP1 MLIP MLLT10 MMADHC MMP16 MMP2 MMS22L MOBP MORC3 MORF4L1 MORN2 MPDZ MPHOSPH6 MPP2 MRM1 MRPL1 MRPL12 MRPL13 MRPL15 MRPL3 MRPL35 MRPL48 MRPS21 MRPS30 MRS2 MRTFA MSH2 MSRB3 MTDH MTFR1 MTHFD1L MTMR10 MTMR12 MTMR2 MTR MTRR MTURN MXI1 MYADM MYC MYH9 MYL12B MYL2 MYO18A MYO18B MYO3B MYO6 MYSM1 N4BP1 N4BP2L1 NAA20 NAA30 NANS NAP1L1 NARS2 NASP NAT10 NAV2 NBEAL2 NBPF1 NCBP1 NCOA4 NDFIP1 NDUFA5 NDUFA8 NDUFAF5 NDUFAF7 NDUFB9 NDUFC2 NDUFS7 NEBL NEDD1 NEDD4 NEIL3 NEK2 NEK6 NEURL1B NFATC1 NFIC NFRKB NFU1 NHLRC3 NIBAN2 NID1 NID2 NIPBL NIPSNAP3B NLGN1 NMRAL1 NOAZFP NOCT NOLC1 NOP14 NPC1 NPY NR1D2 NR2C1 NR5A2 NRBF2 NRDE2 NRIP1 NRN1 NRP1 NRXN1 NSA2 NSG1 NSMAF NSMCE2 NSMCE3 NT5DC3 NTS NUDT7 NUMBL NUP160 NUP214 NUP35 NXPE3 OGDH OGFRL1 OLFM1 OLFM2 ONECUT1 ORC4 ORC5 OSBPL1A OSBPL3 OSBPL8 OSTF1 OTUD4 PACRGL PALLD PALM2AKAP2 PAMR1 PAPOLA PAPOLG PAPSS2 PARD3 PARP11 PARP4 PARVA PARVB PATL1 PBRM1 PBX1 PCDH10 PCDH17 PCDH7 PCED1B PCK2 PCNX1 PCSK9 PDCD6IP PDE2A PDE4D PDE8A PDGFRA PDHX PDIA6 PDLIM1 PDLIM7 PDZD8 PDZRN3 PECR PERP PEX14 PFDN1 PFN2 PGAP2 PGBD5 PGM1 PGM3 PGRMC2 PHACTR1 PHC3 PHF3 PHLDB1 PHLDB3 PHTF2 PHYKPL PIGK PIK3C3 PIK3R1 PIK3R4 PIK3R5 PIP4K2B PIP5K1A PITRM1 PITX2 PKIA PKIB PKN2 PLAAT1 PLAU PLD1 PLEKHA2 PLEKHB2 PLEKHM2 PLIN2 PLK4 PLOD2 PLPP3 PLXDC2 PLXNA1 PLXNA2 PMAIP1 PML PMP22 PNMA1 PNPT1 POC5 PODXL PODXL2 POLH POLQ POLR1F POLR2B POLR2M POLR3A POMC POP1 POSTN POT1 PPARD PPARGC1A PPIB PPID PPIL3 PPM1A PPP1R12C PPP1R17 PPP1R3A PPP2R3A PPP3R1 PPP4R2 PPP6R3 PRDM2 PRDX5 PRELID2 PREP PREX1 PREX2 PRICKLE1 PRKCE PRKCH PRKCQ PRKD1 PRKG1 PRMT6 PRORP PROS1 PRPF18 PRPF38A PRPF4 PRR12 PRRC1 PSAT1 PSD3 PSEN1 PSMA1 PSMD9 PSME3IP1 PSTK PTCD2 PTCHD4 PTGES3L-AARSD1 PTGIS PTMA PTP4A3 PTPA PTPDC1 PTPRD PTPRG PTPRU PTRH2 PTS PUM3 PWWP2A PXDN PXK PYGL QRICH1 QTMAN RAB11A RAB11FIP4 RAB12 RAB1A RAB20 RAB2A RAB38 RAB3IP RAB5IF RAB8B RABGAP1 RABGAP1L RAD51B RAI1 RAI14 RALA RALGAPA2 RALGAPB RALYL RAN RAP1GAP RAP2B RAPGEF2 RAPGEF6 RAPGEFL1 RARB RARRES2 RASA2 RASEF RASL11B RASSF10 RBFOX3 RBM19 RBSN RCC2 RCSD1 RDH14 RECQL RELT REV1 RFC3 RFTN1 RGMB RGS3 RHBDD2 RHOB RHOD RHPN1 RICTOR RIF1 RIMS2 RIOK2 RIOX2 RIPK2 RMP64 RNF103 RNF144A RNF146 RNF20 RNF217 RNF34 RNF6 RNGTT ROBO1 ROBO2 ROBO3 ROCK1 RORA RPL17-C18orf32 RPL21 RPL35 RPN1 RPN2 RPS15A RPS19BP1 RPS6KA1 RPS6KA2 RPS6KC1 RRP15 RSF1 RSU1 RTF2 RTTN RUNX1T1 RUVBL1 RWDD3 RWDD4 RXYLT1 RYR1 SACK1B SALL3 SAMD3 SASH1 SATB1 SAV1 SBK1 SC5D SCAF11 SCAF4 SCAMP5 SCCPDH SCFD1 SCN7A SCYL3 SDC3 SDCCAG8 SDF2 SDHAF2 SDHAF3 SDK1 SEC23A SEC31A SEC63 SELENOK SEMA3A SEMA3E SEMA4D SEMA6D SENP2 SERAC1 SERPINB6 SETD3 SETD5 SETX SF3A3 SFRP2 SFXN2 SFXN4 SGK1 SH2B3 SH3BP4 SHANK2 SHISA9 SHPRH SIKE1 SIPA1 SIPA1L2 SIPA1L3 SIRT4 SLAIN1 SLC11A2 SLC12A2 SLC12A5 SLC13A3 SLC16A9 SLC19A1 SLC19A2 SLC1A1 SLC20A1 SLC25A1 SLC25A26 SLC25A36 SLC25A37 SLC25A42 SLC25A46 SLC29A2 SLC30A5 SLC30A7 SLC35F1 SLC39A10 SLC39A6 SLC39A8 SLC40A1 SLC46A3 SLC4A3 SLC4A4 SLC4A8 SLC60A2 SLC6A15 SLC8A1 SLIT2 SLTM SMAD2 SMARCA2 SMARCA4 SMARCD2 SMC2 SMC6 SMCHD1 SMIM12 SMIM20 SMTNL2 SMYD2 SMYD3 SNAI3 SNAP91 SNF8 SNIP1 SNRPE SNTB1 SNX19 SNX25 SNX7 SOCS2 SOCS3 SOCS5 SORCS1 SORL1 SOS2 SOX2 SOX5 SOX6 SP4 SP8 SPAG16 SPATA13 SPATA6 SPCS3 SPECC1L SPIDR SPINK4 SPOCK3 SPR SPRED2 SPRTN SPRY2 SREBF2 SREK1 SRGAP2 SRP72 SS18 SSBP4 SSPN SSR2 SSR3 ST3GAL1 ST7 ST8SIA2 STAC3 STARD4 STAU1 STAU2 STIL STING1 STK10 STK24 STK32A STK39 STK4 STN1 STOM STX12 STX6 STX7 STXBP3 STXBP6 STYX SUB1 SUCLG1 SUDS3 SUGCT SULF1 SULF2 SUN2 SUPT20H SUSD1 SWAP70 SYCE1L SYDE2 SYNCRIP SYPL1 SYT1 SYT10 SYT13 TACC2 TAF5L TAFA2 TAFA5 TAMM41 TANC2 TANGO6 TANK TARBP1 TARS1 TASOR TBC1D1 TBC1D22A TBC1D32 TBC1D4 TBC1D5 TBC1D7 TBCK TBK1 TBX3 TCAIM TCF12 TCF4 TCF7 TCP11L2 TDRD3 TECRL TEDC1 TEF TEK TENM3 TENM4 TENT5A TEP1 TERF2 TERF2IP TERT TES TET2 TF TFB1M TFDP1 TFDP2 TFG TFPI TFRC THAP3 THAP5 THY1 THYN1 TIGD2 TIMCC TIMM21 TIMM44 TKT TLE1 TLE4 TLK2 TM4SF4 TM9SF4 TMBIM6 TMCO1 TMED3 TMEM100 TMEM117 TMEM141 TMEM143 TMEM163 TMEM18 TMEM192 TMEM242 TMEM38B TMEM50A TMEM64 TMEM9 TMF1 TMTC2 TMX1 TMX4 TNC TNFRSF10C TNFRSF8 TNS3 TOMM6 TOP1 TOP2B TOR1A TOR1AIP2 TP53 TP53BP2 TPCN2 TPGS2 TPST2 TRAF5 TRAPPC13 TRIB2 TRIM2 TRIM3 TRIM32 TRIM33 TRIM45 TRIM63 TRIP12 TRMT11 TRNP1 TRPS1 TSC22D1 TSKU TSN TSPAN11 TSPAN12 TSPAN17 TSPAN2 TSPAN9 TTC23 TTC3 TTC39A TTC7B TTC8 TTK TTLL3 TTLL5 TTR TUB TUBB6 TUBG2 TUBGCP3 TUBGCP4 TUSC1 TUSC3 TUT7 TXN TXNRD1 TYW5 UACA UBA5 UBASH3B UBE2J1 UBE2Q2 UBE2V2 UBE3A UBE3B UBLCP1 UCHL1 UCK1 UGGT1 UGGT2 UGT3A2 UGT8 ULK2 UMPS UNC5D UNC93B1 UPP1 USP1 USP13 USP15 USP25 USP28 USP3 USP44 USP6NL UXS1 VAC14 VAMP3 VAPA VDAC3 VIRMA VOPP1 VPS13C VPS33A VPS35L VPS36 VPS41 VPS54 VPS8 VRK2 VTI1A VWF WAPL WDFY1 WDR1 WDR3 WDR35 WDR41 WDR7 WDR70 WDR72 WDR76 WIPI2 WNT2 WNT5A WSB2 WTIP WWC1 WWOX WWP2 XPNPEP1 XRN1 XRRA1 YARS2 YPEL5 YTHDC1 YTHDC2 YTHDF3 ZAP70 ZBTB10 ZBTB20 ZBTB24 ZBTB41 ZBTB42 ZBTB43 ZBTB44 ZC3H10 ZC3H12C ZC3H14 ZCCHC24 ZDHHC16 ZDHHC23 ZFP64 ZFP91 ZFYVE27 ZHX1 ZKSCAN2 ZKSCAN5 ZMAT3 ZMYM5 ZNF12 ZNF124 ZNF146 ZNF236 ZNF24 ZNF267 ZNF273 ZNF283 ZNF326 ZNF331 ZNF350 ZNF354A ZNF398 ZNF429 ZNF43 ZNF431 ZNF436 ZNF460 ZNF480 ZNF512 ZNF519 ZNF521 ZNF527 ZNF557 ZNF568 ZNF621 ZNF678 ZNF682 ZNF691 ZNF91 ZNHIT6 ZWINT ZYG11B ZZZ3
